Paper: PMC11374737
Source: Rummagene, which extracts columns of genes from supplementary tables. Genes are given as human symbols even where the study used another organism, and not in the table's order.

Column: DataSheet1.docx-2-Analytes; DataSheet1.docx-3-Analytes; DataSheet1.docx-5-Analytes
Genes (5): C4A, C2, C12orf57, BBS9, C3
